Paper: PMC8987911
Gene lists read by software from the paper's tables and supplementary files (Rummagene). Names were converted to human gene symbols, whatever the organism studied; row order is not kept.

Column: Data_Sheet_2.xlsx-Table_S4_gene_list_adult_AML-Unnamed_1
Caption: The methods included in SoC at each site are listed in **Supplementary Tables 5**  Click here for additional data file
Genes (80): SAMD9L, SBDS, ASXL1, RPL26, MSH6, DDX41, TET2, RPS15, U2AF1, ZRSR2, NRAS, PTPN11, WT1, EZH2, RUNX1, DKC1, PHF6, CCDC6, SETBP1, KMT2A, RPL36, EPCAM, ETNK1, MLF1, PML, SAMD9, MLH1, BCR, PICALM, BRAF, RBM15, SMC1A, ELANE, GATA2, JAK2, DNAJC21, RPS17, TP53, KRAS, RPL11, RPS7, MYC, MNX1, CALR, KIT, CBL, BCORL1, NPM1, PMS2, SRSF2, NOP10, RPL27, RAD21, RPS10, TERT, ANKRD26, SF3B1, GATA1, BCOR, ETV6, FLT3, RPL23, HIP1, RPL15, NHP2, IDH2, IDH1, CBFB, STAG2, SMC3, RPL31, RPN1, NF1, MSH2, RABEP1, DNMT3A, RPL5, DEK, CEBPA, MPL

Column: Data_Sheet_2.xlsx-Table_S4_gene_list_adult_AML-Unnamed_2
Caption: The methods included in SoC at each site are listed in **Supplementary Tables 5**  Click here for additional data file
Genes (93): RPS7, RPL23, RPL26, TET2, SRSF2, BCOR, STAG2, TP53, RPS10, KRAS, NOP10, CBL, MLLT10, CREBBP, RPS17, PTPN11, ETV6, CSF3R, NF1, ETNK1, TERT, CBFB, ANKRD26, BCORL1, BCR, CEBPA, SETBP1, RUNX1, ZRSR2, EPCAM, HIP1, RPL31, GATA1, RABEP1, MECOM, MSH6, NHP2, AFDN, MLH1, MSH2, RPL15, ASXL1, SMC1A, NRAS, PDGFRB, NPM1, RPL11, PMS2, MLLT6, CCDC6, ELL, JAK2, SAMD9L, RPL35A, MLLT3, DEK, PHF6, SF3B1, MYC, DDX41, BRAF, RPL27, RPL5, SAMD9, PML, U2AF1, PICALM, CALR, RPS15, KMT2A, EZH2, MLF1, SBDS, RBM15, MLLT1, IDH2, DNAJC21, RUNX1T1, ELANE, MNX1, FLT3, MPL, KIT, SMC3, WT1, GATA2, AFF1, DKC1, IDH1, RPN1, RAD21, RPL36, DNMT3A

Column: Data_Sheet_2.xlsx-Table_S4_gene_list_adult_AML-Unnamed_3
Caption: The methods included in SoC at each site are listed in **Supplementary Tables 5**  Click here for additional data file
Genes (92): SF3B1, RPL31, RUNX1, GATA2, SMC1A, ETV6, KMT2A, MLLT3, JAK2, TP53, SMC3, RPL35A, MLLT10, SBDS, MYC, MSH6, CSF3R, DNAJC21, EPCAM, MLH1, NRAS, MSH2, RPN1, BCR, RUNX1T1, RPS15, TERT, ETNK1, AFDN, PMS2, NHP2, SAMD9L, BCOR, IDH1, ELANE, SAMD9, RPL26, KRAS, ANKRD26, PICALM, TET2, HIP1, PDGFRB, FLT3, ZRSR2, ELL, MLLT1, PML, CEBPA, NF1, CBFB, DDX41, DNMT3A, DEK, STAG2, RPS10, PTPN11, BCORL1, IDH2, BRAF, CREBBP, MLF1, MECOM, CCDC6, PHF6, RBM15, NOP10, GATA1, ASXL1, AFF1, RPS7, SETBP1, SRSF2, RPL15, MPL, RAD21, NPM1, U2AF1, RPL5, MNX1, RPL36, WT1, CBL, RPL23, RABEP1, MLLT6, KIT, DKC1, RPL11, RPL27, EZH2, CALR

Column: Data_Sheet_2.xlsx-Table_S4_gene_list_adult_AML-Unnamed_4
Caption: The methods included in SoC at each site are listed in **Supplementary Tables 5**  Click here for additional data file
Genes (19): MYH11, PRDM16, MLLT1, ETV6, RUNX1T1, KMT2A, NUP214, RARA, MLLT10, PDGFRB, MRTFA, AFF1, CREBBP, NPM1, MLLT3, ABL1, MECOM, AFDN, ELL

Column: Data_Sheet_2.xlsx-Table_S4_gene_list_adult_AML-Unnamed_5
Caption: The methods included in SoC at each site are listed in **Supplementary Tables 5**  Click here for additional data file
Genes (11): MLLT10, ETV6, ABL1, NPM1, PRDM16, NUP214, MECOM, RARA, MRTFA, PDGFRB, MYH11

Column: Data_Sheet_2.xlsx-Table_S4_gene_list_adult_AML-Unnamed_6
Caption: The methods included in SoC at each site are listed in **Supplementary Tables 5**  Click here for additional data file
Genes (10): MLLT10, MRTFA, MECOM, PRDM16, NPM1, PDGFRB, ETV6, NUP214, RARA, ABL1

Column: Data_Sheet_2.xlsx-Table_S9_gene_panels-Unnamed_1
Caption: The methods included in SoC at each site are listed in **Supplementary Tables 5**  Click here for additional data file
Genes (192): BTG1, SF1, ZBTB33, ALK, U2AF2, BCL10, IKZF1, UBA2, KIT, CDKN2A, H3-3A, MYCN, KMT2C, RPL5, ROBO2, GNAS, IRF1, DNM2, USP9X, ATRX, DNMT3A, FBXW7, TERT, NF1, CBLB, RAD51, SMARCA4, MYD88, CDKN2B, DNMT3B, RHOA, PRPF8, CCND3, NFE2L2, INO80, MED12, GFI1, PRPF40A, DCC, CUX1, ARID2, RB1, GATA2, KMT2A, BCL2, IL7R, DHX33, ASXL1, CSF1R, TBL1XR1, ZEB2, CTCF, EED, RIT1, NF2, PLCG2, PTEN, ZRSR2, USH2A, BRCC3, SRSF2, CYP2D6, TPMT, JAK1, SBDS, EBF1, DDX3X, SH2B3, ZNF318, MPL, SUZ12, MYB, JARID2, CSNK1A1, GIGYF2, SMC3, SMC1A, DICER1, NSD2, SAMD9, KRAS, TP53, JAK3, CDKN2C, CDKN1B, HIPK2, ASXL2, IRF8, RPL10, UGT1A1, PPM1D, DDX54, CDK4, RASGRF1, STAT5A, SRCAP, H3-3B, PIK3R1, SAMHD1, BTK, ABL1, EGFR, BCOR, STAG1, ROBO1, ANKRD26, NOTCH1, ZBTB7A, HRAS, BCORL1, NRAS, AKT1, PTPN11, NXF1, ABRAXAS1, U2AF1, SETDB1, PRPF40B, PTPRF, CTNNB1, TET2, SRP72, IDH2, NIPBL, FLT3, EP300, USP7, NT5C2, SETBP1, CREBBP, PHF6, DDX4, CALR, RRAS, PHIP, SF3A1, CHEK2, CNOT3, SAMD9L, CRLF2, WT1, BRAF, BAP1, NFE2, TOX, PIK3CD, SPRED2, RUNX1, PIK3CA, CEBPA, FGFR2, KDM5C, STAG2, ETNK1, CSF3R, KMT2D, STAT5B, RAD50, LUC7L2, SMG1, ARHGEF10, IRF4, MGA, SETD2, DDX41, GNB1, PAX5, SF3B1, ZMYM3, NPM1, RAC1, RAD21, NOTCH2, MYC, GATA1, RPL22, DPYD, TRRAP, ETV6, CXCR4, CSF2RB, YLPM1, LEF1, CBL, DHX15, DDX23, EZH2, STAT3, CHD4, PDGFRA, ARID1A, IDH1

Column: Data_Sheet_2.xlsx-Table_S9_gene_panels-Unnamed_2
Caption: The methods included in SoC at each site are listed in **Supplementary Tables 5**  Click here for additional data file
Genes (75): MPL, PDGFRA, SF3B1, BCOR, GNAS, ETNK1, FBXW7, CDKN2A, IKZF1, DDX41, PPM1D, MYC, CBLB, RUNX1, MAP2K1, PTPN11, CXCR4, SLC29A1, GATA1, BTK, CSF3R, STAT3, CCND2, JAK2, CBL, GATA2, NOTCH1, KDM6A, WT1, XPO1, RAD21, EZH2, NPM1, MYD88, PHF6, CBLC, IDH2, RBBP6, IDH1, DHX15, U2AF1, ETV6, SRSF2, JAK3, KMT2A, ZRSR2, TP53, KRAS, ATRX, CDC25C, TET2, ASXL1, SMC1A, ANKRD26, DCK, SH2B3, NF1, CEBPA, STAG2, BRAF, U2AF2, HRAS, KIT, SMC3, ABL1, NRAS, SETBP1, BCORL1, PTEN, CALR, DNMT3A, LUC7L2, CUX1, FLT3, RPS14

Column: Data_Sheet_2.xlsx-Table_S9_gene_panels-Unnamed_3
Caption: The methods included in SoC at each site are listed in **Supplementary Tables 5**  Click here for additional data file
Genes (62): TENT5C, TRAF3, TP53, POT1, TBL1XR1, CCND1, MYBBP1A, TLR2, MAP2K1, FAS, PLCG2, NSD2, ID3, IKBKB, DNMT3A, CXCR4, TNFRSF14, TET2, NOTCH2, DDX3X, CD79B, KMT2D, UBR5, FAT4, ARID1A, NOTCH1, ZMYM3, RPS15, KLF2, CREBBP, SF3B1, KRAS, KLHL6, MEF2B, TNFAIP3, ATM, BCL2, PHF6, FBXW7, BIRC3, TCF3, XPO1, BTK, IL2RG, BRAF, CARD11, NRAS, MAPK1, MYD88, EP300, NFKBIE, FOXO1, ADGRV1, PTPRD, LRP1B, JAK3, STAT5B, EZH2, JAK1, CD79A, DIS3, STAT3

Column: Data_Sheet_2.xlsx-Table_S9_gene_panels-Unnamed_4
Caption: The methods included in SoC at each site are listed in **Supplementary Tables 5**  Click here for additional data file
Genes (67): ATRX, IDH1, DNMT3A, DDX41, CEBPA, TET2, CALR, BRAF, ETV6, PIGA, CTCF, SUZ12, SETBP1, GATA2, BRCC3, RAD21, BCOR, PPM1D, SRSF2, ASXL1, KDM6A, BCORL1, GATA1, EP300, MYC, U2AF1, ASXL2, CREBBP, WT1, SMC3, NPM1, GNB1, KIT, TP53, JAK2, CBL, SMC1A, ETNK1, PTPN11, IDH2, CSF3R, NF1, RUNX1, CDKN2A, U2AF2, CUX1, KRAS, KDM5A, CSNK1A1, FLT3, PHF6, NRAS, SF3A1, PRPF8, SF1, MPL, SH2B3, DHX29, EZH2, STAG2, GNAS, SF3B1, KMT2D, CDH23, ZBTB7A, DDX54, ZRSR2
